Paper: PMC10806268 (part 142 of 167)
Source: Rummagene, which extracts columns of genes from supplementary tables. Genes are given as human symbols even where the study used another organism, and not in the table's order.

Column: mmc5.xlsx-h_all_v2022_1_Hs_symbols-Unnamed_817
Genes (194): ABCC6, ACE2, ADGRB1, ADIPOQ, AIM2, AIMP1, AP1AR, ARHGAP25, ASNS, ATF7IP, ATG5, ATP5F1B, ATP5F1D, ATP5F1E, ATP8B1, BACH1, BCL2L1, CALM3, CASP2, CBL, CBLL1, CC2D2A, CCDC170, CCL3, CCR2, CD22, CD36, CDC42, CDH1, CEMIP, CFAP43, CLEC17A, CNOT6, CRIPTO, CXCL16, CXCR4, DCAF8, DLGAP5, DYNC2LI1, EGFL8, EIF2B4, ELOVL3, EPC1, EPS8L3, ERRFI1, FBXO17, FKBPL, FNIP1, FOXN1, FOXP3, FSTL1, FXYD3, FZD9, GPR137B, GPR68, GRHL3, GSTK1, HAVCR2, HECTD3, HERC2, HEY1, JUN, KCNF1, KRTAP1-4, LAPTM4B, LDLRAD4, LONRF3, MADD, MAG, MAGEA1, MAP2K1, MARCHF2, MAX, MED7, MEF2A, MELTF, MIF, MLEC, MLH1, MLLT3, MNDA, MT1G, MTA1, MTM1, MYADM, MYBL2, MYO1E, MYOM1, NEFL, NETO1, NOP53, NOTCH2, NR1D2, NR4A2, NRP2, NSF, NTN3, NTSR1, NUCB1, OR14A2, OR2I1, OR4F15, OR51E2, PARN, PAX6, PCYOX1L, PDGFC, PER1, PEX16, PEX2, PEX3, PIK3CA, PIN1, PINK1, PKLR, PLA2G7, PLCD4, PLCG2, PLVAP, PPARG, PPT2, PREX1, PRNP, PSENEN, PTPRG, PTX3, RAB11A, RAB14, RAB8A, RAC1, RALA, RBM22, RCC2, RFXAP, RNF39, ROPN1L, RPL19, RPL22, RXFP1, SBDS, SCGB2A1, SCNN1B, SDHA, SEMA4A, SERPINF1, SKIL, SLC12A5, SLC28A1, SLC39A7, SLC8B1, SLC9A2, SLITRK6, SMAD2, SMAD3, SMC1A, SNCG, SNX17, SOD1, SPATA7, SPCS3, SPP2, ST8SIA4, STIL, SURF4, SYT17, TBCE, TBX1, TDG, TERT, TGFB3, TGFBR2, THY1, TNF, TP53BP1, TRAF1, TRAF5, TRIM23, TRPM4, TSPEAR, TSSK1B, UBE3D, UGT2B4, VEGFB, VNN1, VPS36, VPS37C, VTA1, XCL1, XPO1, XRCC4, YES1, ZFYVE28, ZNF703, ZNF704

Column: mmc5.xlsx-h_all_v2022_1_Hs_symbols-Unnamed_818
Genes (199): ABCB4, ACTC1, ADAM9, AHI1, AK3, ALG11, ALG8, AP2A2, AREG, ARHGAP21, ARL13A, ATP2B2, ATP2B4, ATP8A2, BAX, BCL2L2, BIRC6, BMP2, BORCS8-MEF2B, BST2, CACNG8, CALR, CAPN3, CASP3, CAV1, CBLB, CCAR1, CCDC120, CCL3L3, CCL4, CCND1, CD33, CEP97, CHMP3, CHMP7, CKAP5, CLDN5, CNTN2, COPS7A, COX7A2L, CPNE3, CREBZF, CUL7, CUZD1, CX3CL1, DET1, DYNC1LI1, EIF2B3, EIF3CL, EIF6, ELL3, EXOSC3, FIGNL1, FSTL3, FZD5, GABRQ, GBP7, GPR101, HECW2, HERC1, HMHB1, IFT74, IKBKG, IL23A, IMMP2L, JADE3, JUNB, KARS1, KCMF1, KCNG1, KMT2D, KRTAP19-8, LTBP4, MAD2L1, MAGEA3, MAP2K2, MAP2K3, MAP3K10, MAPK8IP1, MASTL, MBD1, MBD4, MFHAS1, MGMT, MIB1, MICALL1, MIF, MIP, MLLT6, MNT, MT1H, MTNR1B, MYC, MYO5A, NEK3, NEUROD1, NKAP, NKRF, NKX1-1, NLN, NLRC4, NMUR2, NOX5, NR3C2, NR4A3, NRP1, NUCB2, NUF2, OR2A2, OR51E2, OR6B2, OR7G2, PAX5, PDE4B, PEX14, PIK3CB, PIP4K2A, PKM, PLEC, PLN, PNP, POLR2A, PPT1, PRODH, PTPRM, RAD51B, RALB, RAP1A, RAPGEF2, RBX1, RINT1, RIT2, RNF112, RNF122, ROR1, RPL21, RPL23A, RPS7, RREB1, SALL4, SCARB1, SCGB2A2, SCNN1D, SDHB, SELENOS, SEMA6A, SEPTIN4, SESN2, SFRP1, SH3BP5, SIPA1, SLC1A1, SLC25A28, SLC25A37, SLC9A3, SMAD4, SNAP23, SNRPC, SOS1, SPOCK1, SPPL2A, STAB2, STK26, SYTL3, TAOK2, TAOK3, TBX21, TDO2, TEK, TFAP2B, TGFBR1, TGFBR3, TIAM1, TNFAIP3, TP53INP1, TP73, TRAF2, TRAF6, TREM2, TRIB3, TRIR, TRPM3, TTBK1, TTLL2, TVP23B, UGT2B7, USP12, VANGL2, VEGFC, VPS54, WDR1, YIPF5, YJU2, ZBP1, ZC3H12A, ZFP36, ZKSCAN3, ZNF704, ZYG11B

Column: mmc5.xlsx-h_all_v2022_1_Hs_symbols-Unnamed_819
Genes (199): AARS2, ACADVL, ADAMTS4, ADGRB2, AKIRIN1, ALPK3, ANO3, ANXA2R, AP3B1, ARRB2, ASCL1, ASCL2, ATG13, ATP5F1C, ATP6V1B1, BMP2K, BMP3, BTRC, CACNG7, CACTIN, CALM1, CAMK2A, CAPN3, CBLL1, CCDC3, CCL5, CCNG1, CCNH, CCT3, CD200, CD34, CD38, CDC42, CHMP6, CHRDL1, CHST15, CNTN3, COL1A2, COLEC12, CPAP, CPNE1, CPNE6, CXCL9, CYB5R5, DDA1, DEFB103A, DEFB104A, DHH, DHX34, DMAC2, DRC11L, EIF2AK3, EIF2AK4, EIF2B2, ELOVL6, ESX1, FAM110A, FAM8A1, FBXO48, FEV, FGFBP1, FOXO4, GDF1, GDPD2, GPC6, GZMA, HTR3B, HYAL2, IKBKG, IST1, JUND, KLHL7, KRT77, KSR1, LAPTM5, MAEL, MAGEA4, MAIP1, MAP2K3, MAP2K6, MAPKAPK2, MARK3, MBIP, MCM2, MEF2C, MIPEP, MITF, MME, MRPL23, MT1M, MTNR1A, MUC1, MYCL, MYO19, MYO5B, NAPA, NCOA4, NDEL1, NDRG4, NEO1, NEUROD2, NFKBID, NLGN2, NPAS2, NRROS, NTRK2, NUGGC, NUMA1, NVL, OAZ1, OR7G3, PARD3, PARD6A, PCNT, PF4, PFDN5, PIK3CD, PKHD1, PLA2G1B, PLA2G6, PLEK, PLOD1, POLH, PRDX2, PRKCZ, PRR16, PTCH1, PTPN6, PTPRC, PTPRO, PURA, RAB33B, RALA, RAP1B, RAP1GDS1, RCOR3, RCVRN, RGS2, RIC1, RLF, ROBO3, ROR2, RPL22, RPRD1B, RPS6KA3, RRAS, RXRA, SCARB2, SCG2, SCNN1G, SDC4, SDHC, SIRT7, SIX3, SIX4, SLC30A2, SLC38A2, SLC7A5, SLC9A5, SOD1, SOX1, SPARCL1, SRC, SYT3, SYTL4, TAAR8, TBL1XR1, TBX6, TESK1, TFAP4, TGFB1, THAP11, THBS1, THBS2, TIE1, TLCD3B, TMX4, TNF, TNFAIP6, TNFRSF11A, TNFSF11, TOMM22, TPPP3, TRAF3, TRPC5, TSR1, TTC29, TUBG1, TYMS, TYR, UGT2B10, VAMP1, VLDLR, VWC2, WDPCP, WNT5B, ZBTB7B, ZNF467, ZNF703

Column: mmc5.xlsx-h_all_v2022_1_Hs_symbols-Unnamed_820
Genes (199): ACD, ACTA2, ACTN2, AKIRIN1, AKIRIN2, ALG12, AP1M1, ASB2, ASIC1, ATG101, ATG5, ATP13A3, ATP2A1, ATP2B3, ATP8B1, ATXN3, BCL2, BCL3, BLM, C1QBP, CACNG6, CARMIL1, CBS, CCAR2, CCDC8, CCL2, CCL7, CD14, CD40, CD74, CDK5R1, CDON, CEP290, CFHR5, CIRSR, CSDE1, DCSTAMP, DCUN1D5, DEFB103A, DGKZ, DIABLO, DMP1, EIF2B5, EMC6, EPC1, FBXO11, FOXO4, GALNT11, GDF10, GFRAL, GID4, GPR143, GZMB, HNF4G, HOMER3, INIP, INPP5E, INTS13, ITPA, JCAD, JUP, KCNE1, KCNE2, KCNH1, KCNJ8, KCNT1, KIF3B, KIR2DS1, KMT2A, KRTAP9-1, LCK, MAD1L1, MAP2K5, MAP2K7, MAP4, MAZ, MBL2, MCM3, MEF2D, MITF, MMP12, MMP8, MPO, MT1X, MTNR1B, MYC, MYCN, MYO15A, MYO6, NEUROD1, NEUROG1, NGRN, NR2F2, NR4A2, OAZ2, OR7A10, PABPN1, PARP9, PBX1, PC, PCK1, PCK2, PDCL3, PDE2A, PDE4D, PEX7, PF4V1, PHYH, PIK3CG, PITPNM1, PIWIL3, PLA2G12A, PLAT, PLAUR, PLGLB2, PLOD2, PNPLA3, PPP4R3B, PRDM1, PRKCI, PTEN, PTK7, PTPRJ, PTPRR, RAP2A, RASA1, RBM4B, REG3A, RFT1, RGS4, RNF144A, RNF20, RNF8, RPL23A, RPL24, RPS6KB1, RPTOR, RXRB, RYR2, SELENOK, SEMA7A, SFI1, SFRP2, SIRT6, SKIL, SLC11A1, SLC12A6, SLC12A9, SLC24A1, SLC25A12, SLC30A3, SLC4A9, SMAD6, SOD2, SOX2, SOX4, SRRT, STAT3, SYTL5, TAS1R3, TBC1D25, TBX3, TESC, TGFB2, THAP7, THY1, TIAM1, TMBIM6, TNFAIP6, TNFRSF11A, TNFRSF1A, TNKS, TRAF5, TRERF1, TRIM15, TRIM8, TSN, TSPO, TSSK6, TUBB, TYRO3, UBA5, UBA52, UGT2B15, USP27X, VAMP2, VPS37B, VTCN1, VTN, WDR48, WFDC1, WNK1, WNT4, XRN1, YBX3, YOD1, ZC3H12A, ZC4H2, ZNF853

Column: mmc5.xlsx-h_all_v2022_1_Hs_symbols-Unnamed_821
Genes (196): ABCG1, ACOD1, ACOT13, ACOX1, ACTA1, ACTB, ADAM11, ADAM9, AFDN, AGRN, ANKZF1, ARHGAP23, ARHGAP5, ARK2C, ATOH8, ATP5PB, ATXN3, BAIAP3, BAZ1B, BCL11A, BECN1, BMP2, BMP4, BRIP1, BTG2, BTNL8, C1QC, C8G, CAB39, CALR, CAMK2G, CARNS1, CASP4, CC2D2A, CCDC51, CCL3, CCL8, CCNA2, CD81, CDKL5, CDT1, CTDSP1, DACT1, DCDC2C, EAPP, ERBIN, EXOC6, FEM1A, FHOD3, FOSL1, FOXP3, GAL, GALR2, GDF11, GZMM, H3C13, HM13, HNF1B, HOMER2, HOMER3, INTS9, IRX3, ITPK1, KATNAL1, KBTBD6, KCNK16, KCTD17, KEAP1, KLF13, KLF4, KMT2C, L1CAM, LAG3, LILRA3, LIN7A, MAN1A1, MAOB, MAP2K4, MAP2K6, MBOAT7, MCM4, MED30, MEIS1, MEPE, MINDY3, MME, MMP9, MNT, MOV10, MPZ, MRPL23, MT2A, MTHFD2L, MYD88, MYF5, MYO7A, NAPSA, NEUROD2, NF1, NKX2-1, NMB, NMD3, NPPA, NR1D1, NR3C2, NRXN1, NTSR1, OCA2, OCRL, ODAD4, OPRD1, OR1A1, ORAI2, OTULIN, PAQR8, PAWR, PBXIP1, PCCA, PDCD1LG2, PDCL3, PDE4A, PEX13, PFN1, PHB1, PIGA, PIK3R1, PIM3, PLGLB1, PLP2, PLPP3, PPAN, PPP1CC, PPP1R9A, PRNP, PSEN1, PTPRB, PTPRS, RAB14, RAB17, RAB1A, RAP1A, RAP2B, RB1, REST, RNASEL, RNF40, RP9, RPL26, RPS6KB2, RXRG, S100A1, SDHD, SHROOM3, SIAH2, SLC12A1, SLC16A7, SLC17A7, SLC25A2, SLC26A5, SLC30A4, SLC4A10, SOD3, SOX13, SOX5, SYT13, TCHP, TEK, TERF2IP, TFE3, THY1, TIAM1, TIE1, TIMD4, TJP1, TNFRSF1B, TRAF6, TRIM11, TRIM5, TRPV4, TSGA10, TSHR, TTF1, TUBD1, UBASH3A, UCN, UGT2B17, USP17L2, USP26, VAMP7, WFS1, WHR1, WNK1, ZNF335, ZNF436, ZNF586, ZNF710

Column: mmc5.xlsx-h_all_v2022_1_Hs_symbols-Unnamed_822
Genes (199): ACE2, ACVRL1, ANXA1, ARID1B, ATAD5, ATP2B4, ATP4A, ATP5MC1, ATP6AP1, ATP8B1, AURKB, BCL2, BLK, BMP4, BST2, CACNA1H, CACTIN, CAMK2D, CANX, CBLB, CBX8, CCL11, CCNF, CD163, CD276, CD40LG, CD84, CIMIP2B, CLPB, CRNN, CTDSP1, CUL7, CXCL12, DCAF17, DNAL1, DTNBP1, EFHC2, EIF2A, ENPP1, EPB41L5, F11R, FA2H, FBXO31, FERMT1, FGF23, FZD5, GADD45B, GDF15, GPAM, GRXCR2, GTF2H2C, HDAC3, HMGA2, HYAL3, IL27RA, IL36G, INTS1, IRX1, ITPKA, KATNAL1, KCNAB3, KCNH2, KCNIP4, KCNN4, KEAP1, KIR2DS2, KIZ, KLHL13, KLK6, KMT2A, KMT2D, KMT5B, LAMTOR3, LIG1, LRRC10, MAOB, MAP1B, MAP2K7, MAP4K2, MAPK1, MCC, MCM5, MDK, MEDAG, MEIS2, MGAM, MME, MMP1, MMP12, MOV10, MRE11, MRPL49, MT3, MUC20, MYF6, MYOZ2, NCF2, NDUFA13, NECAB3, NELFA, NEUROG1, NF2, NKX2-1, NLRC4, NMBR, NPPB, NR1H2, OMD, OPRPN, OR10K2, OR1D5, OR51E2, OR52K1, PANX2, PCCB, PDCD2, PDE4B, PEX5L, PFN2, PICK1, PIGC, PIK3R2, PIM3, PITX1, PJVK, PLCG1, PLEK, PLK1, PLSCR2, PPP2CB, PPP2R3C, PSEN2, PTN, PTPRC, RAP1B, RASSF2, RBM38, RBM39, RET, RGS7, RIMBP3, RNF4, ROBO4, RPE65, RPL24, RPL27, RPS9, S100A7, SAFB, SAR1B, SECISBP2, SEMA6A, SERPINA5, SETDB2, SFRP1, SH3PXD2A, SKP2, SLC12A2, SLC25A22, SLC25A33, SLC2A4, SLC38A1, SLC38A2, SLC4A11, SORD, SOX9, SPHK1, STIM2, STX8, SYN1, TBC1D17, TBK1, TERT, TFRC, TIAM1, TICRR, TK1, TLR3, TLR4, TNFRSF11A, TNR, TRIM77, TRIP6, TRPM1, TRPV4, TTK, TTYH1, TUBE1, TYROBP, TYW1B, UBXN1, WDR12, WNK4, WWC3, ZCCHC3, ZEB1, ZNF562, ZNF699, ZP2

Column: mmc5.xlsx-h_all_v2022_1_Hs_symbols-Unnamed_823
Genes (189): ABHD17A, ACHE, ADGRB2, AKAP6, AKNA, ALS2, ALX1, ALX4, AP3B1, ARMC2, ASH2L, ASNS, ATP2A2, ATP4B, B2M, BBS10, BBS2, BMP5, C1QBP, C5AR1, CACNG8, CACTIN, CALM2, CALM3, CALR, CCKAR, CCL19, CD34, CD44, CDK1, CDK15, CDK5, CDK5R1, CHMP1A, CLDN5, CLEC4A, CLINT1, CLTRN, CNOT11, CPLX3, CTU1, CUL7, DAZAP2, DPP10, DPP7, EIF2AK2, EIF5A2, ENPP2, ETAA1, FEZF2, FIGNL1, FMN2, FOXH1, FZR1, GALNTL6, GATAD2B, GDF2, GDPD3, HASPIN, HCK, HDAC8, HYAL2, IFITM1, ING5, IRAK4, ITPKB, KCNJ2, KCNK2, KIF5B, KRTAP2-3, LGMN, LIG3, MAP1B, MAP2, MCL1, MCM2, MCM6, MED28, METTL16, MFAP4, MMP1, MMP2, MN1, MTA3, MTERF3, MTF1, MTSS2, MYO9A, NCF4, NECAB2, NF1, NFATC1, NIPAL2, NMT1, NOX5, NR2E1, NR4A3, NUDT11, OCRL, OGN, OR10K1, OR1E1, OR52I1, OVOL2, P2RX1, PALS1, PCM1, PGF, PIEZO2, PIGF, PIGT, PKN2, PKP1, PLA2G10, PLA2G6, PLAU, PLGLB2, PLSCR3, PML, PRKAA1, PRKAG2, PRKAG3, PTP4A1, PTPRF, RAB27A, RAB3C, RAB6B, RAP2A, RFC2, RGS10, RGS2, RILP, RIOK2, RNASE9, RNF122, RNF213, RPL26, RPL27, RPL30, RPS14, SALL2, SCARB1, SELP, SEPTIN3, SERPINB12, SERPINI1, SINHCAF, SLC12A3, SLC22A16, SLC33A1, SLC7A5, SOCS1, SOX11, SPG7, SQSTM1, STRA6, SYAP1, SYN2, SYN3, TFAP2A, TGFB2, TK2, TNFRSF10B, TNRC6C, TP53, TPBG, TRIM8, TSPAN14, TUBA8, TWIST1, UBE3B, UNC5C, UNG, UROS, USP7, VAMP3, VARS1, VCPIP1, VPS52, WNK3, WNT1, WTAP, XCL2, YBX2, ZBTB7B, ZFHX3, ZNF280D, ZNF705A, ZNF829

Column: mmc5.xlsx-h_all_v2022_1_Hs_symbols-Unnamed_824
Genes (192): ABHD16A, ACTR10, ADGRB3, AGGF1, AHRR, ANXA3, APLN, ARHGAP28, ARMCX3, ATG5, ATP4A, ATP5F1A, ATP6V1H, ATP7A, ATXN2, BBS7, BCL9, BMP5, BRCA1, C2CD5, C3, CABP1, CABS1, CALCR, CALR, CAPN2, CASP8, CC2D1A, CCDC8, CCL20, CCND3, CD46, CD47, CDH23, CEP70, CFC1B, CHRNA10, CITED1, CLDN5, CLEC18B, CMTR2, COQ6, CRIPT, CUL5, CYP26B1, DCAF15, DDX41, DEFB104B, DNAH11, DRGX, EIF2AK4, EIF2B3, FCN3, FTO, FZD4, GAL, GBA2, GDF3, GINS4, GPR39, GPR61, GRIPAP1, HCN3, HORMAD1, HPS4, INTS3, IVD, JCAD, KCNJ3, KCNQ1, KIR2DL4, KL, KLHL12, KMT2D, LALBA, LBH, LIG4, LPCAT1, MAGT1, MAP3K4, MAPK8, MAPT, MCM3, MCM7, MESP1, MFGE8, MLLT3, MLST8, MLXIPL, MMP14, MMP3, MOS, MTHFD1, MYO9B, MYOD1, NCOR2, NDFIP1, NEDD4, NF2, NFATC2, NKX2-1, NPLOC4, NPR1, NPY, NR2F2, NTM, ODF2, OR51D1, OR6Y1, P2RX7, PCNA, PCTP, PDE5A, PDPK1, PER2, PGM5, PHAX, PICALM, PIGH, PIM3, PIN1, PLAGL1, PLAUR, PLCE1, PLEKHN1, PLGLB1, POU4F1, PRKX, PTGIS, PTPRH, QRICH2, RAB7A, RAD9A, RAG2, RANBP2, RAP2B, RAPGEF2, RB1CC1, RBKS, RDX, RFC3, RGMA, RGS4, RNF216, RNF5, RPL27, RPL27A, RPN1, RSPH6A, RSPRY1, SALL1, SCARB2, SELENOK, SELPLG, SERPINE2, SHANK3, SLC12A4, SNX6, SP3, SPHK2, STAB2, STARD9, SYK, SYP, TAOK3, TCIM, TCTN1, TEKT1, TFAP2B, THRSP, TKT, TLR9, TNF, TNFAIP6, TNFRSF10A, TNFSF4, TP73, TUBA1A, TWIST1, TXN, UNC93B1, USP10, VAPB, VARS1, VAV1, VCL, VIM, WNT5A, XPR1, ZC3H12A, ZNF568, ZNF580

Column: mmc5.xlsx-h_all_v2022_1_Hs_symbols-Unnamed_825
Genes (192): ABHD6, ACSBG2, ADIPOQ, ADIPOR2, AFDN, AGPAT3, ANGPT4, ANKS1B, AP3B1, ARID1B, ARID5B, ASCC2, ATP2B1, ATP4B, ATP7B, ATR, BAP1, BCL11A, BCOR, BMP4, BMP7, CACHD1, CACNA2D2, CACNB4, CAMK1, CAV1, CCL21, CCL5, CCNK, CD36, CD48, CDK1, CDON, CHMP3, COLEC12, COPS4, COX6C, CPLX3, CPNE3, CXCR4, DDA1, DEFB126, DENND1A, DNAJB11, ERRFI1, EZR, FASTKD3, FGFRL1, FOXL2, GBF1, GDF5, GOLPH3, HECW2, HSBP1L1, HSD17B8, IKBKE, IL22RA1, JAM2, KARS1, KCNJ4, KDR, KIAA0753, KIF18A, KIF1A, KIR2DL2, KIR2DS3, KITLG, LAMP1, LANCL2, LEF1, LIMK1, LITAF, LLPH, MAGED4B, MAP3K5, MAS1, MBL2, MBNL3, MCM4, MDFI, MECP2, MED30, METTL14, MMP19, MMP7, MNAT1, MPP2, MSR1, MSX1, MTA1, MTM1, MYCBPAP, MYOC, MYOG, NCF1, NCKAP1L, NECTIN4, NFATC3, NFATC4, NIN, NME5, NPPA, NR2E1, NR4A2, OMG, OPN4, OPRK1, OPRM1, OR1E2, OR6K3, P2RY6, PCDHB14, PDE4D, PEAK1, PEX26, PHF2, PICALM, PIK3C2A, PITX2, PNO1, PRAMEF11, PRELID3B, PRKCQ, PRKX, PSEN1, PTPN6, PTPRJ, PZP, RAB1A, RAB33B, RAB6C, RAD23B, RARA, REEP4, RFC4, RGS7, RHOG, RNF213, ROCK2, RORA, RPL28, RPL30, RPN2, RTP4, RUBCN, SAMSN1, SARS1, SEPTIN2, SERPINA10, SERPINA7, SFRP2, SGK1, SIDT2, SLC10A7, SLC16A1, SLC17A6, SLC4A4, SPSB1, STBD1, SYNJ1, SYPL1, TASL, TELO2, TFRC, TGFB1, TKT, TLR9, TMSB4X, TNF, TNFSF4, TNXB, TP53, TPT1, TRAF3, TRIM21, TTYH3, TUSC3, UBB, UBE3D, UBXN8, UFM1, UMODL1, UPF1, USP40, VAPA, VCAM1, VDAC1, WARS1, WNT11, XKR8, ZCCHC8, ZNF773

Column: mmc5.xlsx-h_all_v2022_1_Hs_symbols-Unnamed_826
Genes (195): ABCG5, ACVR1, ADGRB3, AGPAT4, AIP, AKAP1, ANO6, ARHGAP32, ASIP, ATF1, ATF3, ATP5F1A, BMP6, BMPR1A, CACNA1I, CALM3, CALR, CAMP, CASZ1, CCDC88A, CCL24, CCR2, CD36, CDC6, CEP350, CFH, CHMP4C, CLDN18, CLRN2, CRLF2, CSRP3, CTR9, DIXDC1, DNAJB14, DNAJB9, DPF2, EIF4H, ERRFI1, EXOSC5, FAIM, FES, FGF18, FNIP1, FOXP3, FZD5, FZD9, GBA3, GDF6, GET4, GHRL, GPAA1, HOMER3, HYAL3, IL21, INO80C, IP6K2, KCNJ5, KEL, KIR3DL1, KLK14, KLRC4, LGR5, LIMK2, MARCO, MAX, MBOAT4, MCCC2, MCM5, MED24, MED25, MEF2A, MEN1, METTL2B, MFF, MICB, MME, MMP8, MPC1, MPO, MRNIP, MRPS16, MT3, MTA3, MTNR1B, MYCN, NDNF, NDUFS7, NEK4, NFATC4, NFE2L2, NKG7, NKRF, NLRC5, NPPB, NSMCE3, NSUN3, NTRK1, NUSAP1, OPHN1, OPRL1, OR10J4, OR52A5, OSBP, OVOL2, P2RY11, PCDHB13, PDCL3, PDGFD, PELO, PGLYRP1, PIK3C2B, PIK3C2G, PIP4K2C, PITX3, PKP1, PLA2G7, PLAA, PLK1, PLOD1, PLSCR4, POLDIP3, PPEF2, PPP4R4, PRAMEF11, PRAMEF6, PRKAG2, PRKCZ, PRP4K, PSMB3, PTGS2, PTPN11, PTPRO, QARS1, RAB27A, RAB34, RAD51, RAD51AP2, RARB, RASAL1, RET, RFC5, RHAG, RNF34, ROCK1, RORB, RPL27A, RPL29, RPTOR, SAT1, SATB1, SFRP5, SH3GLB1, SHCBP1L, SHLD2, SKAP1, SLC34A1, SLC37A1, SLC41A2, SLC6A4, SLC8B1, SMC3, SOCS3, SPTBN4, SRC, ST6GALNAC3, STX8, SYT1, TENT5A, TGFA, TGFBR2, TLR4, TMEM59, TMUB2, TNFAIP3, TNR, TP53, TRAF6, TREM2, TRIM61, TRIO, TSPOAP1, TWNK, UBA6, UBE2I, USP42, USP44, UXT, VEGFA, VIM, VMP1, WARS1, XRCC5, YWHAZ, ZKSCAN4, ZPR1

Column: mmc5.xlsx-h_all_v2022_1_Hs_symbols-Unnamed_827
Genes (199): ABCC1, ABHD8, ABI3, ABRAXAS1, ACAT1, ACTA2, ACTG1, ACTN4, ADAMTS3, AKAP5, ANO2, ANXA9, AP3B1, ARHGEF5, ASPG, ASTL, ATP23, BAK1, BCL11A, BCL2L1, BCL2L15, BMP7, BMPR2, BORCS8-MEF2B, C3AR1, CABP4, CACNA1H, CACTIN, CALM2, CCL25, CCNB1IP1, CCND3, CD28, CD81, CEACAM1, CEP170, CNGB3, COXFA4L2, DAGLA, DHX33, DMAP1, DOCK8, E2F8, EBF4, EIF2AK4, ERAP1, ERGIC3, FBXO11, FGF16, FZD1, GAL3ST2, GDF7, GLRX2, GRXCR2, GSAP, HCN2, HFE, HOMER2, HOPX, ING3, JAGN1, KCNJ6, KIF14, KIF16B, KIR3DL2, KLHL21, KMT2E, KMT5A, MBD3, MCM6, MDC1, MDK, MEF2C, MEOX1, MIF, MPP2, MTF1, MTMR2, MTTP, MYD88, MYT1, MZB1, NAIP, NCOA3, NFE2L2, NFIB, NME1, NOA1, NOX4, NPR1, NSD2, NTRK2, NUS1, OASL, OPRD1, OPRM1, OR11L1, OR1G1, OR51B6, ORAI1, OTOP2, P2RX3, PAIP2, PCDH1, PCDHB11, PCIF1, PDCD1LG2, PIK3C2G, PIK3CB, PIM3, PKNOX2, PKP2, PLRG1, PPP1R11, PPP1R1B, PRAMEF6, PRLR, PSME3IP1, PTH1R, PTPN3, PTX3, PURA, RAB11A, RAB3D, RAB7A, RAD51C, RAF1, RARG, RARRES2, RASSF5, RFPL1, RHCE, RHOH, RIF1, RIPK1, RNF26, RNF8, RPL28, RPL31, RPS26, RPS6KA1, RPS6KA3, RUVBL1, SCX, SECISBP2, SH3GL2, SLC8A2, SLF2, SLURP2, SMARCA4, SNX9, SOCS3, SOCS5, SPHK2, SRF, ST8SIA2, SUOX, SYT15, SYT4, SYT8, TAOK1, TBC1D10A, TBPL2, TERF2IP, TGFB3, TH, THNSL2, TIMM50, TLR10, TLR9, TNFRSF4, TNNC1, TNR, TOP2B, TP53INP1, TPBG, TPI1, TREM2, TRIB3, TRIM75, TRPC5, TRPM3, TSC2, TSSK3, TYMS, UBE2J1, UBE2N, UTP6, VPS28, VPS29, VSIR, WAS, WRAP73, XPNPEP1, YES1, ZDHHC9, ZFAND2A, ZNF239, ZSCAN32

Column: mmc5.xlsx-h_all_v2022_1_Hs_symbols-Unnamed_828
Genes (193): ADAM9, ADIPOR2, AKR1B10, ARG2, ASB17, ASIP, ATF3, ATP5MC2, ATP6V1G1, ATRN, B9D2, BAX, BCL2, BRAF, BTBD1, C1RL, CACNA1G, CACNA1I, CALM1, CCAR2, CCNE1, CCT6A, CD276, CD9, CDC20, CDC25B, CDK5RAP2, CEP126, CFHR1, CHST2, COP1, CXCL9, DEFB103B, DERL1, DNAJC1, DNAJC10, DRC9, DRGX, EIF1AD, EIF2A, ERRFI1, FAAP100, FAAP24, FOXRED2, FURIN, FZD3, FZD4, GDF9, GORASP1, GRHL3, GTF2H2C_2, HERC5, HNRNPM, HOMER1, HOMEZ, IER3IP1, IL21, IL38, INO80, INTS8, IQGAP1, KCNJ8, KIT, KLHL24, LACRT, LARS1, LIMK2, LIN37, LITAF, MADCAM1, MAGEC2, MAGI2, MBD3, MBP, MCM7, MDM2, MEF2C, MEOX2, METTL16, MMP9, MRPS18C, MUC1, MUC2, MYO18A, MZT1, NANOGP8, NCK1, NFKB1, NGF, NOD2, NOTCH1, NPR3, NRARP, NRIP1, NRP1, NSG2, OPRK1, OR2L8, OR51E2, OR51M1, OTULIN, OTX2, PAK1, PAK6, PARP9, PBRM1, PCDHB10, PCDHGC3, PCSK5, PDXP, PHACTR4, PHF14, PIK3C3, PIK3CD, PLAAT4, PLP1, PML, PNRC2, PPP2R5C, PRAMEF14, PRDM1, PRKDC, PRNP, PTPN11, PTPN6, PTTG1IP, QARS1, RAB8A, RABEP2, RAD51B, RAG1, RCC2, RGS1, RHD, RHO, ROR2, RPE65, RPL29, RPL32, RPS27A, RPS6KA3, RPSA, SAFB2, SCARB2, SCIN, SCT, SERPINF1, SINHCAF, SLC27A1, SLC2A10, SLC38A5, SLC39A8, SLC67A1, SLC8A1, SLF1, SMARCA2, SMARCB1, SOCS1, SOHLH2, SPACA1, SPIRE1, SPTBN5, STARD8, SUPT4H1, SYT16, SYT5, TDG, TENM2, TGFBR1, TIMP4, TLR9, TMEM175, TMPRSS2, TOP2A, TP63, TPBG, TPM1, TPTE, TRIM27, TRIM56, TRPC7, TSG101, TTPA, TXNDC2, UBE2V1, UCN2, WIPF1, WNT1, WNT4, XBP1, XCL1, YIPF2, ZFP36

Column: mmc5.xlsx-h_all_v2022_1_Hs_symbols-Unnamed_829
Genes (195): AIM2, ARID1A, ARID4A, ARL1, ASXL2, ATF4, ATP6V1F, BAG6, BAIAP3, BAK1, BCHE, BCL2L2, BMAL2, C3, C5, CACNA1H, CALM3, CAMP, CAPN2, CARD18, CASQ1, CAV3, CCL2, CD40, CD70, CDC20, CDK16, CERS4, CFHR2, CLIP2, CLRN2, CNBP, CX3CL1, DDX3Y, DEFB4B, DMKN, DPM3, DRC7, DYNC2LI1, DYRK1B, EPHB3, ETAA1, FBXL18, FBXO11, FGF19, FIS1, FN3K, FRMPD4, FSTL1, FTO, FUNDC2, FZD6, GDNF, GNG13, GOLGA7, HAMP, HDAC3, HIF3A, IFT20, KCNH6, KCNJ11, KDM2B, KLHL13, KLKB1, KRAS, KRT76, LBH, LZTS2, MAP2K5, MAP3K12, MAPK1, MAPK8IP1, MC4R, MDM2, MEF2D, MEFV, MET, MFGE8, MIOS, MLN, MMP10, MPP2, MUC4, NDUFC2, NFKBIA, NGFR, NKX2-1, NPC1, NPY1R, NTSR1, NUDT15, OPRL1, OR2AK2, OR3A3, OR51Q1, P2RX1, P2RX4, PAK2, PALMD, PARD3, PARP14, PCDH7, PCDHB9, PCSK6, PDGFRA, PDXP, PIAS2, PIK3CA, PIK3CG, PIP4K2B, PLA2G6, PLCE1, PLEC, PLS1, PRAMEF7, PRKAG3, PTPN14, PURA, RAC1, RAD51D, RARA, REL, RGS4, RHBG, RIPPLY3, RNF126, RPH3AL, RPL31, RPL34, RPLP0, RPS27A, RPS28, RPS6KA4, RREB1, SEMA4A, SESN2, SHH, SIX4, SLC12A5, SLC17A7, SLC25A19, SLC27A1, SLC8A3, SLIRP, SMARCA4, SMARCA5, SMARCB1, SNAPC3, SOCS2, SPSB3, STARD7, STAT1, STMN1, SUPT7L, SUV39H1, SYNPO2L, TBXA2R, TENT4B, TGS1, THBS1, THY1, TLR7, TMBIM6, TNFRSF14, TOP2B, TPM1, TPR, TREM2, TRIM37, TRIM45, TSHZ3, TTK, TWIST1, TYK2, UBE2A, UBE3A, UNC13C, UQCC2, USP28, USP9X, VAMP8, VASH2, VPS26A, VPS33B, WDR12, WFDC1, WNT5A, YTHDF2, ZBP1, ZFYVE21, ZMAT5, ZNF335, ZNF541, ZNF728, ZNF770

Column: mmc5.xlsx-h_all_v2022_1_Hs_symbols-Unnamed_830
Genes (196): ACTL6A, ADGRE2, AKAP5, ANKRD13A, ARR3, ASH2L, ATG9A, ATM, ATP13A1, ATP2A2, ATP5MC3, ATP6V1E2, BMP7, BRSK1, C3, C3AR1, C5AR1, CA13, CACNA1G, CAD, CALR, CASQ2, CBLB, CCL11, CD19, CD320, CD40LG, CD74, CDC25B, CDC27, CDK5R2, CDK5RAP3, CEP44, CHMP3, CHRNA10, CIAPIN1, CIITA, CITED1, CLIP1, CSDE1, CTU1, CYP4F12, DDIT4, DUOX1, ENTPD4, ENY2, EP400, EXO1, EXOSC10, FASTKD3, FBXL15, FZD9, GH1, GPR173, H2BC18, HAMP, HOOK1, IRAK1, KALRN, KCNG4, KCNJ9, KCNK15, KIF18A, KLHL25, KLRB1, KLRC4, KRTAP11-1, KRTAP5-9, KSR1, LBP, LRP8, LY86, MAP2K1, MDM2, MDM4, MEIS1, MEN1, MIF, MINK1, MMP11, MMP14, MMRN2, MPZ, MUC6, MVB12A, MYB, N4BP1, NCBP1, NGF, NHLH2, NIPA2, NLE1, NPY2R, NSMCE3, NTN4, NUCLEOLIN, NUMA1, OBSCN, OPRM1, OR2L3, OR51I1, ORAI2, OTULIN, P2RX3, P2RX7, PAM16, PCDH11Y, PCDH8, PCDHB6, PDE5A, PDE8A, PDGFRB, PF4, PHF20, PIK3CB, PIK3R1, PIRT, PLA2G10, PLA2G6, PLK1, PLPPR1, PLSCR3, PLXNA1, PMPCB, PPARA, PPP1R9B, PRAMEF25, PRKACA, PRKCA, PRKN, PRMT8, PTPN14, PTPRB, PYM1, RAB44, RAG2, RAN, RARA, RARG, RBM10, REG1A, RGS4, RGS7, RHOU, RIPK2, RPEL1, RPL32, RPL35A, RPS29, RXRA, SAR1B, SDC4, SEPTIN3, SFRP1, SHOX2, SHROOM4, SLC10A3, SMO, SPATC1L, SPMAP2, SPSB1, SRD5A3, STAT3, STK33, SYNDIG1, TADA2A, TCN1, TERF1, TIMP1, TLR2, TM2D1, TMEM100, TMPRSS3, TNFSF15, TNFSF4, TP53, TRIM63, TRIO, TYK2, UBE2A, UBE2B, UBE2W, UCN, USP14, USP29, WFDC1, WNT10B, WRN, XYLT1, YES1, YIPF1, ZBED3, ZFYVE16, ZNF667, ZNF790, ZSCAN2

Column: mmc5.xlsx-h_all_v2022_1_Hs_symbols-Unnamed_831
Genes (195): ABITRAM, ACTB, ACTN4, ADAM21, ADGRV1, AGTRAP, AKAP12, ASIC3, ATOX1, ATP1B2, ATP5ME, BMF, BOLA1, CACNA1C, CARD18, CASP3, CCDC134, CCDC88C, CCL24, CCNJ, CCR2, CCT3, CD209, CD79A, CDC27, CDC42, CDKL2, CEP76, CHRNA6, CITED1, CLDN1, CNOT9, CPEB1, CREB3L2, CUL4B, CXCL9, CXCR5, DAP3, DCAF15, DDIT4, DERL1, DMRTC2, DRC9, DRGX, DTL, DTNBP1, ELOVL6, ENTPD8, EOMES, EPS8L2, EXOSC9, FBXW7, FCRL5, FEZF2, GAL3ST4, GH2, GNG2, GPR68, GTF2A1, H2AC20, H2BC8, HCN2, HOOK3, HOXB4, IFT25, JPH4, KAT2B, KCNIP4, KCNJ10, KDM5D, KLHL15, KLRC1, KRT1, LAPTM5, LCK, LMBRD1, LRFN2, MAP1LC3C, MAP2K2, ME1, MECP2, MED12, MEIS2, MET, MITF, MKKS, MMGT1, MMP12, MOSPD1, MRPL45, MRPS22, MSI1, MYB, MYBL1, NCOA3, NDN, NDUFS3, NID1, NKX3-2, NLRC4, NME8, NPEPPS, NPLOC4, NSF, NSFL1C, NUCLEOLIN, OAS1, OC90, OR2M2, OR51I2, P2RX4, PAFAH1B1, PARN, PCDH9, PCDHB4, PCNT, PEX19, PGF, PHACTR4, PHF10, PHF12, PHF23, PIK3CD, PIN1, PLS1, PLXNA2, PODXL2, PON1, PPARD, PRDX6, PRRX1, PTPRB, RAB19, RAB29, RANBP1, RARRES1, RARS1, RBBP6, REG1B, RELN, RGS10, RNF128, RNF34, RPL34, RPL36AL, RPS6KB1, RRBP1, RUNX2, RXRB, RYR1, SART3, SDCBP, SLC11A1, SLC15A3, SLC17A6, SLC44A2, SLC4A5, SLC4A8, SLC67A1, SLURP2, SNAI1, SNCA, SNX17, SNX4, SORBS2, SQSTM1, SRPX, STAT6, STX7, TARS1, TCP1, TERF2, THEMIS2, TJP1, TLR4, TMEM163, TNFRSF18, TOMM70, TPD52, TRPC5, TRPV4, TXNDC17, TYRO3, UBE2D3, UBE2D4, USP37, UTP3, VCAM1, VEGFA, VRK3, WNT2B, XYLT2, ZMYND10, ZNF808, ZNF830

Column: mmc5.xlsx-h_all_v2022_1_Hs_symbols-Unnamed_832
Genes (193): ACOT1, ACTL6B, ACVR1, ADAM20, ADM2, AFAP1, ALDH5A1, ARID1A, ARMC2, ASCL1, ASIP, ASS1, ATAT1, ATP5PF, AZU1, BAG4, BAIAP3, BDKRB1, BMP8B, BNIP3, BRK1, BTG2, C5, CALCOCO1, CALM2, CAMK4, CASP1, CASS4, CD36, CD47, CDC42, CDK5R1, CHST11, CRPPA, CTNNBL1, CUL4A, CX3CL1, CXCL12, DCAF1, DCAF11, DCLRE1C, DDX24, DERL3, DMRTC1, EIF2AK4, FANCM, FBXO11, FCRL4, FIGNL2, FNIP1, FZD5, FZR1, GFI1B, GLOD4, H2AC21, HBEGF, HDGFL2, IFT88, IL17RC, JUN, KCNB2, KCNJ11, KCNQ1, KLRC2, KRT2, LCN2, LZTS2, MAFA, MAP2K1, MEF2C, MEIS2, MEN1, MFF, MICB, MIDN, MKLN1, MMP13, MSH2, MTSS1, MYBL2, MYC, MYOT, NDN, NECAB2, NEDD4, NFKBIZ, NKX2-2, NLGN4X, NPY5R, NR2E1, NRIP1, NTF3, OAS2, OPRPN, OR2T33, OR52D1, OXT, P2RX5, PARP14, PAX6, PCBP3, PCDHB3, PCF11, PDGFA, PDK1, PGK1, PIK3CG, PLA2G1B, PLA2G3, PLAAT4, PLEKHF1, PLS3, PLSCR4, PON3, PPARG, PPIL3, PPP1CA, PPP3CA, PRAM1, PRAMEF14, PTPRC, PTPRM, QRFPR, RANBP2, RAP1GAP, RB1, RBM3, RBM4, RBX1, RELA, RERE, RGS16, RNASEH2B, RNF121, RPL35A, RPL37, RTN1, RXRG, RYR1, RYR2, S1PR5, SARNP, SETD1A, SH3BGRL, SIAH1, SIX1, SLC12A8, SLFN11, SMARCB1, SOD1, SPAG9, STC1, SUFU, TBC1D7, TBL1XR1, TBXAS1, TCP11, TFAP4, THAP1, TLE1, TLR8, TMEM47, TMEM63C, TNFRSF11A, TNFSF11, TNFSF13, TNFSF4, TPD52L1, TRPC5, TYMS, UBA3, UBE2D1, UBE2K, UBE2N, UCHL1, UQCC2, UQCC5, USP8, VAMP3, VEGFA, VMP1, VPS28, VPS35, VWF, WNT4, XBP1, ZBTB7B, ZMYND15, ZNF207, ZNF253, ZNF462, ZNF888, ZPR1

Column: mmc5.xlsx-h_all_v2022_1_Hs_symbols-Unnamed_833
Genes (191): ACE2, ACER3, ACOT6, ACTA1, ADAM18, ADGRA1, ALKBH8, AMOTL2, ANKRD53, ARHGAP22, ARL2, ASAP1, ASPSCR1, ATM, ATOH1, ATP23, ATP6V1A, AXIN2, AZI2, BAG3, BAG6, BAX, BBS4, BEND3, BMPR1A, BRSK1, C1QA, C5AR1, CACNA1D, CAMK2D, CASR, CCND1, CCR2, CD63, CDK5R2, CHMP6, CIAO3, CITED1, CUL3, CUL5, CYB5R4, CYSLTR2, DEFB114, DLL4, DMRTB1, DRC7, DYNLT1, ECHDC3, EDEM2, EXOSC10, FA2H, FXR2, GALNT9, GFM2, GJC2, GOPC, GRHL2, H2BC7, HAP1, HCFC1, HDAC4, HDAC9, HOOK1, IMPACT, ISG15, ISL2, KCNJ14, KCTD16, KDM5A, KDM5D, KHK, KIAA1614, KLRC3, KMT2A, KREMEN2, KRT3, LATS1, LDB1, LDLR, LMOD2, LTBP4, MAP2K2, MAP3K14, MAP3K5, MED1, MED30, MELK, MEN1, MEOX1, MEPCE, METTL3, MIA3, MIF, MINK1, MMP14, MOG, MT3, MXD3, MYC, MYO3A, MYO5B, NEUROD2, NKX6-1, NR0B2, NR2E1, NTS, OAS3, OAZ3, OR2M7, OR52H1, ORAI3, OXTR, P2RX7, PCDHB2, PCK1, PDK2, PIK3R1, PLAU, PLVAP, PLXNB1, PPARA, PPP1CC, PRKCZ, PSEN1, PSRC1, PTGES, RAB29, RANGAP1, RARA, RBM4, RELB, RETREG1, REXO4, RNF4, ROBO1, RPL36AL, RPL37A, RPS17, RRAD, RTN2, RUNX1, RYR2, RYR3, S100A10, SDC1, SERPINE2, SIRT6, SIX3, SLBP, SLC7A5, SMARCC1, SNAP29, SOAT1, SOS1, SOX18, SPG21, SPPL2A, SSH1, STIM1, STING1, STMN4, STOML2, SULT1A4, SYT7, TCEA1, TFPI, TLN2, TLR7, TNFRSF10B, TNFRSF14, TNKS2, TNN, TPI1, TRIM72, TSC1, TYRO3, UBE2B, UBE2D3, UBE2V1, UCMA, UGP2, ULK1, UNC13C, USP9Y, VEGFB, WDR26, WDR93, WNT5A, XRCC4, ZNF444, ZNF761

Column: mmc5.xlsx-h_all_v2022_1_Hs_symbols-Unnamed_834
Genes (195): ACAT1, ACBD4, ACHE, ALOXE3, AP3D1, ARID1A, ARL3, ARL6, ASCL2, ASPH, ATF4, ATF7IP2, ATP8B2, BAD, BAG2, BCL2, BCL2L1, BMPR1B, BRSK2, BSG, CACNA1S, CALD1, CARD14, CCIN, CCKBR, CD58, CD79B, CFAP119, CFHR5, CHD8, CHFR, CNOT9, CPEB1, CUL2, DDRGK1, DMRTA2, EDEM3, EFCAB7, ELOC, EOMES, F11R, FBXL8, FYCO1, FZD4, GAB2, GPSM3, H2BC21, H2BC6, HCFC2, HECTD3, HK1, HSD17B8, IFNK, IFT57, JAM3, KCNJ15, KLHL4, KLRD1, KRT4, KRTAP13-2, LEP, LGR4, MAP4K3, MCHR2, MEOX2, MKI67, MLLT3, MMGT1, MMP15, MPP1, MRPL57, MST1R, MSX1, MTAP, MYCN, MYO5C, MYOZ1, NAGPA, NBR1, NCK2, NDEL1, NECAB1, NECTIN1, NETO2, NEUROD1, NF1, NFKB1, NHERF1, NIBAN2, NME2, NOTCH1, NR1D1, NTSR1, OLR1, OPRPN, OR2G6, OR52N4, OVOL2, P2RX1, P2RY6, PAK1, PAM, PARP14, PCK2, PDCD1, PDE3A, PDGFB, PDK3, PGM5, PIK3CB, PIK3R2, PLAUR, PLXDC1, PLXNB3, PMS2, POLE3, POLR2L, POR, PPAN, PPARG, PRNP, PROP1, PTPN6, RAB8A, RAPGEF5, RARA, RARB, RBP4, RHBDD1, RIMBP3B, RIPK2, RNF39, RNF5, ROCK1, RPL37, RPL38, RTBDN, RYR1, RYR3, SALL2, SCRT1, SDC3, SDC4, SEMA7A, SENP2, SFTPD, SHMT1, SLC19A3, SLC1A3, SLC39A10, SLC9A7, SNX9, SOD1, SORCS2, SORT1, SOX2, SPIRE2, STRADA, SYT3, SYT8, TACSTD2, TAF3, TCEA2, TF, TFEB, TGFB2, TLR8, TMF1, TNF, TNFRSF10A, TOMM22, TP63, TPM1, TRAPPC2L, TRIM44, TSG101, TTC5, TWIST1, TXK, UBB, UBE2M, UBE2V2, UBE3A, UCK2, VAV1, VEGFC, VPS26A, WASL, WDPCP, WNT4, WNT7A, XRCC5, XRN1, ZNF331, ZNF470

Column: mmc5.xlsx-h_all_v2022_1_Hs_symbols-Unnamed_835
Genes (195): ABHD10, ACSS1, ACTL6B, AIFM1, AJAP1, AKAP4, ALG9, ANAPC5, APBA3, ASCL1, ATP2B4, AVP, AXIN2, BAIAP2L2, BAZ1B, BCL11B, BCL7A, BCLAF1, BMPR2, BRSK2, C2CD5, CACTIN, CAMK2B, CARS2, CASR, CCDC88C, CCNA2, CCNK, CCR2, CD68, CD81, CD99L2, CELF4, CHMP1A, CHPF2, CHRAC1, CLOCK, COQ8A, CRACR2A, CUL1, CUL5, DCSTAMP, DMRTA1, DOC2B, DRD1, EPCAM, EVL, FADD, FAM161A, FANCM, FERMT3, FIS1, FYCO1, FZD4, FZD7, FZR1, GRB2, GREB1L, H2BC10, H2BC11, HES6, HGF, HLA-A, HSD17B12, IFITM1, IL23A, ITSN2, KCNJ16, KIF20B, KIT, KLHL22, KLHL25, KNG1, KRT5, LAMB2, LGALS1, LRRC7, LTK, MACROH2A2, MAP2K5, MAPKAP1, MARCKS, MARK4, MEN1, MINK1, MITF, MLLT3, MLLT6, MLST8, MMP16, MSN, MSX1, MSX2, MT-ATP6, MYF5, MYL7, NECTIN2, NETO1, NEUROD2, NF2, NFKBIL1, NIPAL3, NODAL, NPY, NR1H2, NRXN1, NUBP1, NUCKS1, OPHN1, OR2A4, OR56B2, P2RX3, PARD6G, PARP9, PCDH15, PDK4, PHB1, PI4KA, PIAS2, PIM1, PLCG1, PMP22, PNN, POR, PPARA, PPEF2, PPIA, PRDM1, PRDM14, PRKN, PROX1, PSD, PSMA8, PTAFR, PTBP1, PTTG1, PZP, RARG, RB1, RBM3, RBM4, RDX, RGS21, ROS1, RPL35A, RPL37A, RPL39, RTN4, RUNX3, RYR2, SALL1, SECISBP2, SELENOK, SHISA8, SHMT2, SLC22A6, SLC44A4, SMARCC2, SNAPC4, SOCS5, SOD2, SORT1, SOX4, SPHK2, SPIRE2, SPSB4, STAM, SUMO1, SYK, SYNGR1, TCEA3, TERF2IP, TFF3, TGM2, TMEM79, TNF, TNFRSF1B, TPM2, TRIM27, TUBA1A, TUT7, TYRO3, TYROBP, UBE3A, UGGT2, UMPS, VAV2, VIP, VPS29, VPS52, WNT3A, WNT7B, YARS2, YY1, ZNF749
